Paper: PMC5411490
Source: Rummagene, which extracts columns of genes from supplementary tables. Genes are given as human symbols even where the study used another organism, and not in the table's order.

Column: jhg201685a.nxml--Unnamed_1
Caption: Our prescreening step singled out two variants as being unsuitable for our analysis (**Table 1**)  Prescreening of candidate variants (step 1) and ranking of known pathogenic variants (step 2)GeneSUCLA2QRSL1BOLA3MRPS23NDUFAF6TUFM
Genes (6): QRSL1 BOLA3 TUFM SUCLA2 NDUFAF6 MRPS23
